Source: Rummagene, which extracts columns of genes from supplementary tables. Genes are given as human symbols even where the study used another organism, and not in the table's order.

Genes (100): ACO2, ACTR1A, AIFM1, AKT1, AKT2, ALYREF, AMBRA1, ARF4, ATP1A1, BCL2L1, BRD7, CCND1, CDAN1, CDK4, CDK6, CEP192, CHMP3, COPG1, CTNNA1, CTPS1, DDX3X, DERL2, DNAJC9, DNM2, E2F3, EAF1, EFR3A, EGFR, EIF1AX, ENO1, ESR1, FAM50A, FBXO7, FBXW11, FOXA1, GATA3, GEMIN8, GRB2, HMGCR, HMGCS1, HUS1, ICE1, IGF1R, IRF4, IRS4, KIDINS220, KRAS, MAGOH, MARCHF5, MCL1, MDM2, MED1, MED14, MVK, NAMPT, NAPG, NF2, NMT1, NSMCE4A, NSRP1, OGDH, PGD, POP7, PPP1R12A, PPP2CA, PPP2R1A, PRKRA, PSMB5, PTPN11, PYROXD1, RAB6A, RABIF, RIC1, RPP25L, SCAP, SDHB, SKP2, SNAP23, SNRPB2, SOX9, STX4, TBL1XR1, TFAP2C, TGIF1, THAP1, THAP11, TOE1, TP53, TRPS1, TXNRD1, UXS1, VPS37A, VPS4A, WDR1, WNK1, XPR1, XRN1, YME1L1, ZER1, ZNF217
Column: 43018_2024_789_MOESM8_ESM.xlsx-Figure_3A-Unnamed_0

Genes (29): AKT2, APC, ATP1A1, CCNC, CCND3, CDK6, CDX2, CEBPA, CTNNA1, CTNNB1, GATA3, KMT2D, MED12, MITF, MYH9, NFE2L2, PAX5, PAX8, PDGFRA, PPP6C, RAD51B, SDHB, SMARCA4, SMARCD1, STAT3, SYK, TOP1, TP53, WWTR1
Column: 43018_2024_789_MOESM8_ESM.xlsx-Figure_3I-Unnamed_0; 43018_2024_789_MOESM8_ESM.xlsx-Figure_3J-Unnamed_0

Genes (99): ARHGAP5, ARNT, ATM, ATP5F1C, ATP5PB, ATP5PF, BIRC6, BPTF, CAND1, CAPRIN1, CCP110, CDCA5, CDK2AP2, CELF1, CIT, CMPK1, COX14, COX4I1, CPNE5, CTSK, CWC25, DAP3, DDX28, DIP2B, FDX2, FLII, FLT3, HAUS8, HDAC2, HSD17B10, IHO1, IMPDH2, KCMF1, LARS2, LATS2, LRPPRC, LRRC37A2, MRPL14, MRPL15, MRPL17, MRPL24, MRPL28, MRPL3, MRPL30, MRPL37, MRPL4, MRPL48, MRPL54, MRPL9, MRPS23, MRPS28, MRPS31, MRPS35, MTERF3, MTFMT, NDUFA10, NDUFA11, NDUFA8, NDUFAF5, NDUFB10, NDUFB6, NDUFB7, NDUFC1, NDUFS1, NDUFS2, NRDC, NUP160, OR4M2, PCNT, PHF2, PNPT1, POLRMT, PPP1R15B, PRORP, PSMB5, RING1, RMND1, RPRD2, S100A2, SCO1, SGO1, SLC2A1, SOX2, SSH2, STIL, SUPT20H, SYT12, TFB2M, TSEN2, TWNK, UAP1, UBA6, UBE2H, UQCRFS1, WDR26, YJU2B, ZBTB7B, ZNF593, ZNF728
Column: 43018_2024_789_MOESM12_ESM.xlsx-Figure_7G-MRPS11

Genes (103): AFDN, AKT1, AKT2, ARHGAP5, ARNT, ATP1A1, BCL11B, BCL2, BCL6, BCL9L, BIRC6, BRAF, CALR, CCND1, CCND2, CCND3, CCNE1, CD79B, CDK4, CDK6, CIC, CREB1, CTNNB1, DAXX, DDX5, DGCR8, EGFR, ERBB2, ERBB3, ESR1, ETV5, EZH2, FGFR1, FLI1, FLT3, FOXA1, FUBP1, GATA3, GLI1, H3-3B, H3C2, HMGA2, HRAS, IKBKB, IKZF3, IRF4, IRS4, JUN, KAT6A, KMT2A, KMT2D, KRAS, LMO2, LYL1, MAP2K1, MAP2K2, MAPK1, MDM2, MDM4, MECOM, MET, MITF, MSI2, MYB, MYCN, MYOD1, NFE2L2, NFKB2, NPM1, NRAS, PABPC1, PAX3, PAX5, PDGFRA, PDGFRB, PIK3CA, PIK3CB, POU2AF1, PPM1D, PRKAR1A, PTPN11, QKI, RAC1, RAF1, RHOA, RUNX1, SETDB1, SH3GL1, SOX2, SRC, STAT3, STAT5B, STIL, SYK, TBL1XR1, TBX3, TCF3, TCF7L2, TP53, TP63, USP8, WWTR1, ZEB1
Column: 43018_2024_789_MOESM14_ESM.xlsx-Ext_Fig1_A-gene

Genes (197): ABL1, AFDN, AFF3, AKT1, AKT2, ALK, ARHGAP5, ARNT, ATF1, ATP1A1, BCL11A, BCL11B, BCL2, BCL2L12, BCL6, BCL9, BCL9L, BIRC6, BMPR1A, BRAF, BRD4, BTK, CALR, CARD11, CBLC, CCND1, CCND2, CCND3, CCNE1, CCR4, CD79A, CD79B, CDK4, CDK6, CHD4, CIC, CREB1, CREBBP, CRTC1, CSF3R, CTNNA2, CTNNB1, DAXX, DDB2, DDIT3, DDX5, DDX6, DGCR8, EGFR, ELF4, ERBB2, ERBB3, ERG, ESR1, ETV4, ETV5, EZH2, FCRL4, FEV, FGFR1, FGFR2, FGFR3, FGFR4, FLI1, FLT3, FOXA1, FOXL2, FOXO1, FOXO3, FOXP1, FUBP1, GATA1, GATA2, GATA3, GLI1, GNA11, GNAQ, GNAS, H3-3A, H3-3B, H3C2, HMGA1, HMGA2, HNRNPA2B1, HOXA11, HOXA13, HOXA9, HOXC11, HOXC13, HOXD11, HOXD13, HRAS, IDH1, IKBKB, IKZF3, IL6ST, IRF4, IRS4, JAK1, JAK2, JAK3, JUN, KAT6A, KAT7, KDM5A, KDM6A, KDR, KIT, KLF4, KMT2A, KMT2D, KRAS, LMO2, LYL1, MAF, MAML2, MAP2K1, MAP2K2, MAPK1, MDM2, MDM4, MECOM, MET, MITF, MRTFA, MSI2, MYB, MYC, MYCN, MYD88, MYOD1, NFATC2, NFE2L2, NFKB2, NPM1, NRAS, NUP98, PABPC1, PAX3, PAX5, PDGFRA, PDGFRB, PIK3CA, PIK3CB, PLCG1, POLQ, POU2AF1, PPM1D, PRDM16, PRKACA, PRKAR1A, PSIP1, PTK6, PTPN11, QKI, RAC1, RAF1, RARA, REL, RET, RHOA, RUNX1, RUNX1T1, SALL4, SET, SETDB1, SGK1, SH3GL1, SIX1, SKI, SOX2, SRC, SSX1, STAT3, STAT5B, STAT6, STIL, SUZ12, SYK, TAL1, TAL2, TBL1XR1, TBX3, TCF3, TCF7L2, TERT, TP53, TP63, TRIM27, UBR5, USP6, USP8, WAS, WT1, WWTR1, ZEB1, ZNF521
Column: 43018_2024_789_MOESM14_ESM.xlsx-Ext_Fig1_B_C-Model; 43018_2024_789_MOESM14_ESM.xlsx-Ext_Fig1_D_E-Model

Genes (889): AARS2, AATF, ABCF1, ABI1, ACD, ACLY, ACO2, ACOX1, ACSL4, ACTB, ACTG1, ADAM11, ADAMTS10, ADAR, ADAT3, ADNP, AHCY, AHR, AJUBA, AKT1, ALDH18A1, ALG12, AMBRA1, ANKH, ANKHD1, ANKRD11, ANKRD17, ANLN, AP2M1, APC, ARHGAP11A, ARHGAP29, ARHGAP5, ARHGEF7, ARID2, ARMC5, ARNT, ASH1L, ATAD3B, ATF7IP, ATG2A, ATL2, ATM, ATP1A1, ATP2B1, ATP2C1, ATP6V0A2, ATP6V1H, ATRIP, ATRN, ATRX, ATXN2L, AXIN1, B3GNT5, BAG6, BCAR1, BCL11B, BCL6, BCL9L, BDP1, BIRC6, BLM, BLTP2, BPTF, BRAF, BRAP, BRAT1, BRCA1, BRCA2, BRD2, BRD7, BRD9, BRIP1, BRPF1, BTAF1, BUD13, CAD, CALR, CAND1, CAPRIN1, CARM1, CARNS1, CASC3, CCAR1, CCDC77, CCNL1, CCNT1, CCNT2, CCP110, CD19, CDAN1, CDC25B, CDC40, CDH2, CDK13, CDX2, CEBPA, CENPB, CENPE, CENPF, CENPT, CEP120, CEP135, CEP152, CEP192, CEP350, CEP43, CEP97, CFDP1, CHAMP1, CHD1, CHD8, CHUK, CIC, CIRSR, CIT, CKAP2L, CLASRP, CLPB, CLSPN, CMIP, CNOT1, COASY, COG1, COG3, COG7, COG8, COPG1, COX10, CPAP, CPD, CPNE5, CPOX, CPT1A, CRTC2, CRTC3, CSDE1, CTC1, CTNNA1, CTNNB1, CTNNBL1, CTNND1, CTPS1, CTR9, CTTN, CUL2, CUL4B, CWF19L2, CXXC1, CYB5R4, CYC1, DACH1, DARS2, DAXX, DBF4, DCLRE1B, DDX20, DDX21, DDX27, DDX28, DDX31, DDX3X, DDX46, DDX5, DDX52, DDX59, DENND4A, DENND4C, DET1, DGCR8, DGKD, DHX16, DHX29, DHX35, DHX38, DHX9, DIAPH3, DICER1, DIDO1, DIP2B, DLD, DLG5, DMXL1, DNAJA3, DNAJC13, DNAJC21, DNM1L, DNM2, DNTTIP2, DOCK5, DOCK7, DPP9, DROSHA, DYRK1A, E2F3, E4F1, EBF1, ECSIT, EEFSEC, EFR3A, EGFR, EIF2B5, EIF4G1, EIF4G2, ELAC2, ELAVL1, ELL, ELMO2, ELP2, EP300, EPC2, EPS15L1, ERBB2, ERBB3, ERCC3, ERCC4, ERCC6L, ESCO2, ESR1, ETV5, ETV6, EXO1, EXOC1, EXOC2, EXOC3, EXOC4, EXOC5, EXOC8, EXT1, EXT2, EXTL3, EZH2, FAM117B, FANCG, FANCI, FANCM, FARS2, FASN, FASTKD5, FBXO11, FBXO42, FCHO2, FDFT1, FDXR, FECH, FERMT1, FERMT2, FGFR1, FH, FIG4, FIP1L1, FLCN, FLII, FLT3, FNDC3B, FNIP1, FOSL2, FOXA1, FOXA2, FOXC2, FOXK1, FPGS, FTSJ3, FUBP1, FURIN, FUS, GAB1, GAB2, GAK, GANAB, GAPVD1, GART, GATA3, GATAD2A, GCLC, GEMIN4, GFI1, GFM1, GGNBP2, GIGYF2, GJC1, GLCE, GLE1, GLI1, GLMN, GMPS, GPATCH1, GPATCH8, GPI, GRHL2, GRSF1, GSE1, GTF2F1, GTF3C4, GTF3C5, GTSE1, H1-4, H3C2, HAND2, HARS2, HAUS3, HDAC7, HEATR3, HECTD1, HEXIM1, HGS, HMGCR, HMGXB3, HNF1A, HNF1B, HNRNPD, HNRNPL, HNRNPM, HSD17B4, HSF1, HSP90B1, HSPA13, HSPA14, HSPA8, HTR7, HTT, IARS2, IDH3A, IGF1R, IGF2BP1, IGHMBP2, IHO1, IKBKG, IKZF1, IKZF3, ILK, INTS10, INTS2, INTS6, INTS8, IPO4, IPO5, IPO9, IQGAP1, IREB2, IRF2BP2, IRF4, IRF8, IRS1, IRS2, IRS4, ISG20L2, ISL1, ITGA3, ITGAV, ITGB1, ITGB3, ITGB5, ITPK1, ITSN2, IWS1, JUNB, KANSL2, KAT6A, KATNA1, KBTBD2, KCNK5, KDM5C, KDM8, KEAP1, KHDRBS1, KIDINS220, KIF15, KIF18A, KIF18B, KIF20B, KIF22, KIF2C, KLF5, KMT2A, KMT2C, KMT2D, KNTC1, KRAS, LARP1, LARS2, LATS2, LDLR, LEMD2, LENG1, LENG8, LIG3, LIG4, LIN54, LPA, LRP8, LRPPRC, LRRC37A2, LTN1, MAEA, MAML1, MAN1A2, MAP2K1, MAP2K2, MAPKAP1, MARK2, MAST2, MAU2, MBD2, MBD6, MBNL1, MBTPS1, MCM10, MCMBP, MCPH1, MCRS1, MDC1, MDM2, MDM4, MECOM, MED1, MED12, MED13, MED13L, MED14, MED15, MED16, MED23, MED24, MED25, MEF2B, MEF2C, MEF2D, MEN1, MEPCE, MET, METAP2, METTL3, MFN2, MIB1, MIOS, MIPEP, MKLN1, MLLT1, MON2, MPHOSPH8, MPRIP, MRPL3, MRPL44, MRPL47, MRPS30, MRPS31, MSL1, MSL3, MTA2, MTF1, MTG2, MTHFD1, MTMR9, MTPAP, MTSS1, MVD, MYB, MYBBP1A, MYBL2, MYBPC3, MYCN, MYEOV, MYH9, MYO10, MYO1H, MYO9B, MYRF, MYT1, NAA25, NAA35, NAV2, NBAS, NBEAL1, NBN, NCAPD3, NCAPG2, NCDN, NCKAP1, NCKAP1L, NCLN, NCOA5, NCOA6, NDC1, NDUFS1, NDUFV1, NEDD9, NEK1, NELFA, NF2, NFE2L2, NFKB1, NFKB2, NGLY1, NHLRC2, NIBAN2, NIPBL, NMT1, NOC2L, NOL8, NOLC1, NOM1, NOP9, NPAS4, NPAT, NPC1, NRBP1, NRP2, NSFL1C, NUCLEOLIN, NUMA1, NUP107, NUP153, NUP155, NUP160, OGDH, OR2T33, OR4M2, OR5AU1, ORC1, ORC2, ORC5, OS9, OSBP, P2RX2, PABPC1, PACS1, PAK4, PAPOLA, PAPSS1, PARD3, PARN, PAX3, PAX5, PAX8, PBRM1, PC, PCGF3, PCM1, PCNT, PDCD6IP, PDE4DIP, PDGFRA, PDGFRB, PDS5A, PDS5B, PEX6, PFAS, PHACTR4, PHF2, PHIP, PI4KB, PIAS4, PICALM, PIK3C3, PIK3CA, PIK3CB, PIK3CD, PIK3R1, PIK3R2, PITRM1, PKD1, PKM, PKMYT1, PKN2, PNKP, PNPT1, POLRMT, POP1, POT1, PPIL2, PPIP5K2, PPM1D, PPM1G, PPM1J, PPP1R12A, PPP1R15B, PPP2R1A, PPP4R2, PPP6R3, PRDM1, PRDM10, PREX1, PRKCI, PRORP, PRP4K, PRR12, PRRC2C, PSMC4, PTBP1, PTCD3, PTK2, PTPN11, PTPN23, PWP1, PXN, PYROXD1, QKI, RABGEF1, RAC1, RAD50, RAD9A, RAF1, RANBP3, RANBP9, RAPGEF1, RAPGEF6, RAPGEFL1, RAPH1, RARS2, RASGRP2, RB1CC1, RBBP8, RBM10, RBM15, RBM27, RBM33, RBM34, RBM47, RBM5, RBPJ, RC3H1, RCOR1, RELA, RELB, REST, REV3L, REXO1, RFC1, RHOA, RHPN1, RIC8A, RICTOR, RING1, RINT1, RMI1, RNF139, RNF168, RNF20, RNF25, RNF31, RNF4, ROCK1, RPL22, RPN2, RPRD2, RPS5, RPS6KA1, RREB1, RRP1, RTEL1, RTTN, RUNX1, RXRA, SACK1H, SAFB, SAMD4B, SAMM50, SATB2, SBNO2, SCAF8, SCAP, SDAD1, SDHA, SEC16A, SEC23B, SEC23IP, SEC63, SECISBP2, SETD1A, SETD1B, SETD5, SETDB1, SFSWAP, SH3GL1, SIN3A, SIPA1, SKIC2, SKIC3, SLC16A1, SLC16A3, SLC19A1, SLC20A1, SLC25A46, SLC30A9, SLC3A2, SLC4A7, SLC5A3, SLC7A1, SLTM, SMARCA2, SMARCA4, SMARCA5, SMARCAL1, SMARCB1, SMC5, SMC6, SMCHD1, SMG7, SMPD4, SNRNP48, SNRPA, SNUPN, SOS1, SOX5, SOX9, SP1, SPATA31A6, SPICE1, SPRTN, SQLE, SQSTM1, SRC, SRCAP, SREBF1, SREK1, SRPK1, SRRM2, SRRT, SRSF4, SSH2, STAG1, STAG2, STAT3, STAT5B, STIL, STK11, STRIP1, STT3A, STT3B, STX18, SUCO, SUGP1, SUPT20H, SYK, SYT12, SYVN1, TACC3, TAF1, TAF1B, TAF2, TAF3, TAF4, TAF5L, TAF6L, TASOR2, TBC1D10B, TBL1XR1, TBX10, TBX3, TCF12, TCF3, TCF7L2, TCOF1, TERF1, TEX10, TFAP2A, TFAP2B, TFAP2C, TFB2M, TFIP11, TFRC, TGFBRAP1, TGS1, THOC5, TIPARP, TKT, TLK2, TLN1, TM9SF3, TMEM161B, TMEM82, TNFAIP3, TNPO1, TNRC18, TNS3, TOP1, TOP1MT, TOPBP1, TP53, TP53BP1, TP53BP2, TP63, TRA2B, TRAF2, TRAF7, TRIM33, TRIM37, TRIO, TRIP13, TRMT6, TRPM7, TRPS1, TSC1, TSC2, TSEN2, TTC7A, TTF1, TTF2, TTK, TUBGCP6, TXNRD1, UAP1, UBA5, UBA6, UBC, UBE2O, UBE2Q1, UBE3A, UBQLN1, UBR4, UFL1, UFSP2, UQCRC1, UQCRC2, URB2, USP1, USP14, USP37, USP38, USP7, USP8, USP9X, UVRAG, UXS1, VAC14, VARS2, VCL, VCPIP1, VEZT, VHL, VPS16, VPS18, VPS33A, VPS52, VPS53, VPS54, VPS8, WAC, WDR24, WDR25, WDR33, WDR4, WDR44, WDR46, WDR59, WDR62, WDR7, WDR70, WNK1, WRN, XPO4, XPR1, XRN1, XYLT2, YEATS2, YME1L1, YTHDC1, ZBTB17, ZBTB35, ZBTB7A, ZBTB7B, ZC3H13, ZC3H18, ZC3H7A, ZEB1, ZEB2, ZER1, ZFAT, ZFP36L2, ZFPM1, ZFR, ZFX, ZMIZ1, ZMYND8, ZNF217, ZNF236, ZNF318, ZNF335, ZNF407, ZNF559, ZNF574, ZNF622, ZNF687, ZNF74, ZNF793, ZNFX1, ZW10, ZWILCH
Column: 43018_2024_789_MOESM14_ESM.xlsx-Ext_Fig_1I-Unnamed_0

Genes (98): ACSL4, ACTR3, AFDN, AK2, ALG8, ARHGAP29, ARHGAP45, ATP1B3, CCNT1, CDC42, CENPO, CEP120, CITED2, CMIP, CORO1A, CRB3, CTNNA1, DACH1, DICER1, DOLPP1, DPY30, DUSP22, ELOVL1, EMC6, EXOC5, FAM50A, FANCF, FANCG, FBXO7, FERMT2, FOXF1, GAB2, GALE, GAPVD1, GET4, GFI1, GSE1, H2AC13, H3C11, H4C1, IKZF1, IRF2, KIDINS220, KLF6, LDLRAP1, LMO2, MBD2, MECOM, MMGT1, MON2, MTA2, MYB, NCKAP1L, NPM1, ODR4, OXSR1, PAK4, PARD3, PARD6B, PAX8, PDS5A, PIK3CD, PREX1, PRKCI, PTGES3, RABGEF1, RAD9A, RAPGEF1, RER1, RPS6KA1, RUNX1, SEPSECS, SHOC2, SIN3A, SLC19A1, SLC39A1, SMARCD2, SPI1, SPTSSA, SRF, SSB, TMEM278, TNFAIP3, TRAPPC13, TRIO, TSLIG1, TUBB2A, UBA5, UFM1, VCF2, WASHC3, WRN, WSB1, YBX1, ZFP36L2, ZMIZ1, ZNFX1, ZW10
Column: 43018_2024_789_MOESM18_ESM.xlsx-Ext_Figure_5B-TMEM189

Paper: PMC11358024 (part 5 of 5)
